Paper: PMC4802647
Gene lists read by software from the paper's tables and supplementary files (Rummagene). Names were converted to human gene symbols, whatever the organism studied; row order is not kept.

Column: 12920_2016_177_MOESM10_ESM.xls-Sheet1-Gene
Genes (9): PLXDC2 CAV1 TMCO1 CAV2 AFAP1 ABCA1 GMDS NCKAP5 GAS7

Column: 12920_2016_177_MOESM9_ESM.xlsx-Sheet1-Unnamed_1
Genes (8): ABCA1 GMDS PMM2 AFAP1 PLXDC2 TMTC2 GAS7 TMCO1
